Paper: PMC9235519
Source: Rummagene, which extracts columns of genes from supplementary tables. Genes are given as human symbols even where the study used another organism, and not in the table's order.

Column: Table_1.DOCX-0-Gene_1; Table_1.DOCX-0-Gene_2
Caption: of marker genes were screened under |correlation coefficient > 0.9 and p < 0.001 (**Supplementary Table S1**)  Click here for additional data file
Genes (11): TPX2 BUB1B DLGAP5 KIF11 KNL1 CENPF CEP55 CKAP2L BUB1 ASPM NUSAP1
